Paper: PMC8763947
Gene lists read by software from the paper's tables and supplementary files (Rummagene). Names were converted to human gene symbols, whatever the organism studied; row order is not kept.

Column: 42003_2022_3016_MOESM4_ESM.xlsx-Fig2a_b-Unnamed_0; 42003_2022_3016_MOESM4_ESM.xlsx-Fig2a_b-Unnamed_1
Caption: for the graphs and charts in the main figures are provided in Supplementary Data **1**  Supplementary Data 1
Genes (11): EGFR MET TP63 HGF CXCL12 PTGS2 EGF VEGFA CD274 KDR CXCR4
